Gene lists read by software from the paper's tables and supplementary files (Rummagene). Names were converted to human gene symbols, whatever the organism studied; row order is not kept.

Genes (1294): A1BG, A2M, A4GALT, ABCA8, ACAN, ACHE, ACP3, ACTA2, ACTB, ACY3, ADA2, ADAM10, ADAM11, ADAM15, ADAM22, ADAM23, ADAM9, ADAMDEC1, ADAMTS2, ADAMTS3, ADAMTS4, ADAMTS8, ADAMTSL2, ADAMTSL3, ADAMTSL4, ADCYAP1R1, ADGRB2, ADGRF5, ADGRG1, ADGRG6, ADGRL1, ADGRL2, ADGRL3, ADH1B, ADH1C, AEBP1, AFM, AGA, AGRN, AGT, AHNAK, AHSG, AIF1, AIF1L, AJAP1, ALB, ALCAM, ALDH1A1, ALDOA, ALDOB, ALDOC, AMBP, AMIGO2, ANG, ANGPT2, ANGPTL2, ANGPTL3, ANPEP, ANTXR1, ANXA5, AOC3, AP1B1, AP2A2, AP2B1, AP3M2, APLP1, APLP2, APMAP, APOA1, APOA4, APOB, APOC1, APOC2, APOC3, APOD, APOE, APOH, APP, AQP4, ARF5, ARHGDIA, ARHGDIB, ARL8B, ARMH4, ARSA, ART3, ART4, ASAH1, ASAH2, ASPH, ASTN2, ATP1A1, ATP1A2, ATP1A3, ATP1B1, ATP2B2, ATP6AP1, ATP6AP2, ATRN, AXL, AZGP1, B3GALNT1, B3GNT2, B3GNT8, B3GNT9, B4GALNT1, B4GALNT4, B4GALT1, B4GALT6, B4GAT1, BACE1, BASP1, BCAM, BCAN, BCAS1, BCAT1, BDNF, BGN, BLMH, BMP7, BPGM, BPIFB1, BPNT2, BSG, BST1, BTBD17, BTD, C11orf96, C16orf89, C1QB, C1QC, C1QTNF3, C1QTNF4, C1QTNF5, C1QTNF7, C1R, C1RL, C1S, C2, C2CD4C, C3, C4A, C4B, C4BPA, C4BPB, C5, C6, C6orf120, C7, C8A, C8B, C8G, C9, CA10, CA11, CA14, CA3, CA4, CACHD1, CACNA2D1, CACNA2D2, CACNA2D3, CADM1, CADM2, CADM3, CADM4, CALB1, CALB2, CALR, CALU, CALY, CAMK2B, CAMK2G, CAND1, CANT1, CANX, CAPG, CARTPT, CBLN1, CBLN2, CBLN4, CBR1, CCDC3, CCDC80, CCER2, CCK, CCL14, CCL15, CCN3, CCN5, CD109, CD14, CD163, CD200, CD320, CD46, CD55, CD59, CD81, CD83, CD9, CD93, CD99, CD99L2, CDC50A, CDH1, CDH10, CDH11, CDH12, CDH13, CDH15, CDH2, CDH20, CDH22, CDH23, CDH4, CDH5, CDH7, CDH8, CDH9, CEL, CELSR2, CELSR3, CEMIP, CEMIP2, CFB, CFD, CFH, CFHR1, CFHR3, CFI, CFL2, CFP, CGREF1, CHAD, CHGA, CHGB, CHI3L1, CHI3L2, CHID1, CHL1, CHODL, CHRD, CHRDL1, CHST11, CHST12, CHST14, CHST15, CHST6, CHST7, CHST8, CILP, CILP2, CKB, CLCC1, CLEC11A, CLEC14A, CLEC3B, CLEC5A, CLIC4, CLIC5, CLIC6, CLN5, CLSTN1, CLSTN2, CLSTN3, CLU, CNDP1, CNP, CNTFR, CNTN1, CNTN2, CNTN3, CNTN4, CNTN5, CNTN6, CNTNAP2, CNTNAP3, CNTNAP4, CNTNAP5, COCH, COL11A1, COL12A1, COL14A1, COL15A1, COL16A1, COL18A1, COL19A1, COL1A1, COL1A2, COL21A1, COL26A1, COL3A1, COL4A2, COL5A2, COL6A1, COL6A2, COL6A3, COLEC11, COLEC12, COMP, COTL1, COX16, CP, CPA1, CPB1, CPB2, CPE, CPM, CPN2, CPQ, CPVL, CPXM1, CPXM2, CPZ, CRABP1, CRB2, CREG2, CRELD1, CRHBP, CRIM1, CRIP2, CRTAC1, CRYGD, CRYM, CSF1, CSF1R, CSMD2, CSPG4, CSRP1, CST3, CTHRC1, CTSA, CTSB, CTSC, CTSD, CTSH, CTSL, CTSS, CTSZ, CUTA, CX3CL1, CXADR, CXCL16, CYCS, CYSTM1, CYTL1, DAG1, DBH, DBI, DCBLD1, DCC, DCHS1, DCN, DDAH1, DDAH2, DDB1, DDR1, DDR2, DGCR2, DIPK2B, DKK3, DLD, DLK1, DLK2, DNAJB11, DNAJC3, DNASE1L1, DNASE2, DNER, DNM1, DPEP2, DPP10, DPP4, DPP6, DPP7, DRAXIN, DSC1, DSTN, DTD1, EBI3, ECE1, ECM1, ECM2, ECRG4, EDA2R, EDIL3, EDN3, EFCAB14, EFCC1, EFEMP1, EFEMP2, EFNA5, EFNB2, EGFLAM, EGFR, EHD2, EIF2B2, EMILIN1, ENDOD1, ENO1, ENO2, ENO3, ENPP1, ENPP2, ENPP5, ENPP6, ENTPD6, EPHA10, EPHA4, EPHA5, EPHA6, EPHA7, EPHB1, EPHB2, EPHB3, EPHB4, ERAP1, ERAP2, ERBB3, ERBB4, ESAM, ESD, ESM1, EXT2, EXTL2, F10, F11, F12, F13A1, F13B, F2, F5, F9, FABP4, FABP5, FABP7, FAM20A, FAM20C, FAM234A, FAM234B, FAM3A, FAM3B, FAM3C, FAP, FAS, FAT1, FAT2, FAT3, FBLN1, FBLN2, FBLN5, FBN1, FBN2, FCER2, FCGBP, FCGR1A, FCGR2A, FCGR3A, FDPS, FETUB, FGA, FGB, FGFR1, FGFR2, FGFR3, FGG, FGL2, FHL1, FITM1, FKBP1A, FLNA, FLNC, FLOT1, FLT3, FMOD, FN1, FNDC1, FOLR1, FRAS1, FREM1, FREM2, FRRS1L, FRZB, FSCN1, FSTL1, FSTL3, FSTL4, FSTL5, FTL, FUCA1, FURIN, FUT8, FZD7, GAA, GALC, GALNS, GALNT1, GALNT10, GALNT13, GALNT15, GALNT18, GALNT2, GALNT3, GALNT5, GALNT6, GALNT7, GANAB, GAP43, GAPDH, GAS1, GAS6, GASK1A, GASK1B, GBA1, GBE1, GBP1, GC, GDA, GDF10, GDF11, GDF15, GDI1, GFRA2, GFRA3, GGCT, GGH, GINM1, GLB1, GLB1L, GLDN, GLG1, GLO1, GLRX, GLTP, GM2A, GMFB, GNAI2, GNPDA1, GNPTAB, GNPTG, GNS, GOLIM4, GOLM1, GOLM2, GOT1, GOT2, GPC1, GPC4, GPI, GPLD1, GPNMB, GPR37, GPX3, GRB2, GRIA4, GRM8, GRN, GRP, GSN, GSR, GSTM2, GSTO1, GSTP1, GUSB, HABP2, HAVCR2, HBA1, HBD, HDHD2, HEG1, HEPACAM, HEPH, HEXA, HEXB, HGFAC, HK1, HLA-DPA1, HLA-DRA, HMCN1, HP, HPR, HPRT1, HPX, HRG, HS6ST2, HS6ST3, HSBP1L1, HSD17B10, HSP90B1, HSPA13, HSPA2, HSPA5, HSPA8, HSPB1, HSPE1, HSPG2, HTRA1, HUWE1, HYAL1, HYOU1, ICAM1, ICOSLG, IDS, IDUA, IFI30, IGF2, IGF2R, IGFALS, IGFBP2, IGFBP4, IGFBP5, IGFBP6, IGFBP7, IGFBPL1, IGLON5, IGSF1, IGSF21, IGSF8, IL6ST, ILDR2, IMPA1, INAFM2, INHBA, IQCF3, ISLR, ISLR2, ITGB2, ITGBL1, ITIH1, ITIH2, ITIH3, ITIH4, ITIH5, ITLN1, ITM2A, ITM2B, JAG1, JAM2, JAML, KCTD12, KERA, KIAA0319L, KIAA1549L, KIRREL3, KIT, KITLG, KLK11, KLK6, KLKB1, KNG1, KREMEN1, KYAT1, L1CAM, LAMA2, LAMA5, LAMB1, LAMB2, LAMC1, LAMC3, LAMTOR1, LBP, LCAT, LCP1, LDHA, LDHB, LDLRAD3, LEAP2, LECT2, LEP, LFNG, LGALS1, LGALS3BP, LGI1, LGI3, LGMN, LILRA2, LILRB1, LILRB4, LINGO3, LIPA, LMAN1, LMAN2, LNPEP, LOXL1, LOXL3, LRFN2, LRG1, LRP1, LRP11, LRP2, LRP6, LRP8, LRRC4, LRRC4B, LRRFIP2, LRRN1, LRRTM1, LRRTM2, LSAMP, LSR, LTBP1, LTBP2, LTBP3, LTBP4, LUM, LUZP2, LY6D, LY6E, LY6H, LYNX1, LYPD1, LYVE1, LYZ, MAG, MAMDC2, MAN1A1, MAN1A2, MAN1B1, MAN1C1, MAN2A1, MAN2A2, MAN2B1, MAN2B2, MANBA, MANEAL, MANSC1, MARCKS, MASP1, MASP2, MATN2, MATN3, MB, MCAM, MCFD2, MDGA2, MDH1, MDH2, ME1, MEGF10, MEGF6, MEGF8, MEGF9, MELTF, MEPE, MESD, MET, METTL21A, MFAP4, MFNG, MFRP, MGAT1, MGAT3, MGAT4B, MGP, MIF, MINPP1, MLEC, MMP14, MMP15, MMP16, MMP2, MMP24, MMRN2, MOG, MPZ, MRC1, MRC2, MSLN, MSN, MSR1, MST1, MSTN, MT2A, MT3, MTAP, MXRA5, MXRA7, MXRA8, MYDGF, MYOC, NAGA, NAXE, NBL1, NBR1, NCAM1, NCAM2, NCAN, NCR3LG1, NDNF, NDRG2, NDRG4, NDST1, NECTIN1, NECTIN2, NEFM, NEGR1, NELL1, NELL2, NENF, NEO1, NETO1, NETO2, NEU1, NFASC, NICOL1, NID1, NID2, NLGN2, NLGN3, NLGN4X, NMB, NME2, NOMO1, NOTCH1, NOTCH2, NOTCH3, NPC2, NPDC1, NPEPPS, NPNT, NPPC, NPTN, NPTX1, NPTX2, NPTXR, NPY, NRCAM, NRG3, NRGN, NRN1, NRP1, NRP2, NRXN1, NRXN2, NRXN3, NSF, NSG1, NT5E, NTM, NTNG1, NTRK2, NTRK3, NUCB1, NUCB2, NUTF2, NXPH2, OGN, OLFM1, OLFM2, OLFML1, OLFML2B, OLFML3, OMD, OMG, OPCML, ORM1, ORM2, OS9, OSMR, PALM, PAM, PAMR1, PAPLN, PAPPA2, PARK7, PBXIP1, PCDH1, PCDH10, PCDH12, PCDH17, PCDH19, PCDH7, PCDH8, PCDHA9, PCDHAC2, PCDHB10, PCDHGA3, PCDHGA4, PCDHGA5, PCDHGA9, PCDHGB5, PCDHGC3, PCDHGC4, PCMT1, PCOLCE, PCP4, PCSK1, PCSK1N, PCSK2, PCSK9, PDCD6IP, PDGFB, PDGFD, PDGFRA, PDGFRB, PDIA3, PDIA4, PDIA6, PDYN, PEBP1, PEBP4, PENK, PEPD, PFN1, PFN2, PGAM1, PGAM2, PGK1, PGLYRP2, PGM1, PGM2, PGM3, PGM5, PGRMC1, PHPT1, PI16, PIK3IP1, PITHD1, PKDCC, PKM, PLA1A, PLA2G7, PLA2R1, PLBD2, PLCB1, PLD3, PLD4, PLEKHB2, PLG, PLOD1, PLOD3, PLPPR4, PLS3, PLTP, PLXDC1, PLXDC2, PLXNA2, PLXNB1, PLXNB2, PLXNC1, PLXND1, PM20D1, PMCH, PNOC, PODN, PODXL2, POFUT2, POFUT4, POMC, POMGNT1, POMK, PON3, POSTN, PPIA, PPIB, PPM1L, PPP3CB, PPP5C, PPT2, PRADC1, PRAP1, PRCP, PRDX1, PRDX4, PRELP, PRG4, PRKAR1A, PRKCSH, PRL, PRNP, PROCR, PROS1, PRRT2, PRRT3, PRSS1, PRSS2, PRSS23, PRSS3, PRSS35, PRSS8, PSAP, PSAT1, PTGDS, PTGFRN, PTGR1, PTN, PTPRD, PTPRF, PTPRG, PTPRJ, PTPRK, PTPRN, PTPRN2, PTPRR, PTPRS, PTPRZ1, PTX3, PVALB, PVR, PXDN, PYGB, QDPR, QPCT, QSOX1, QSOX2, RAB14, RAB4B, RAD23B, RARRES2, RBP3, RBP4, RCN1, RDX, REG1A, RELN, RFNG, RGMA, RGMB, RGN, RGS10, RHOC, RMDN1, RMDN3, RNASE1, RNASE2, RNASE4, RNASE6, RNASET2, RNF150, RNH1, ROBO1, ROBO2, ROBO4, ROR2, RPH3A, RTBDN, RTN4R, RTN4RL2, RXYLT1, S100A6, S100B, SAA2, SAA4, SCG2, SCG3, SCG5, SCN2B, SCN3B, SCN4B, SCPEP1, SCRG1, SCRN1, SCUBE2, SCUBE3, SDC2, SDC3, SDCBP, SDF4, SDK1, SDK2, SELENBP1, SELENOM, SELENOP, SELPLG, SEMA3A, SEMA3B, SEMA3C, SEMA3E, SEMA3F, SEMA3G, SEMA4B, SEMA4C, SEMA4D, SEMA5A, SEMA6A, SEMA6C, SEMA6D, SEMA7A, SERPINA1, SERPINA10, SERPINA3, SERPINA4, SERPINA5, SERPINA6, SERPINA7, SERPINB1, SERPINB6, SERPINB9, SERPINC1, SERPIND1, SERPINE1, SERPINE2, SERPINF1, SERPINF2, SERPING1, SERPINI1, SEZ6, SEZ6L, SEZ6L2, SF3A1, SFRP2, SFRP4, SGCE, SGSH, SHBG, SHH, SHISA4, SHISA6, SIAE, SIGLEC14, SIL1, SIRPA, SKP1, SLC12A2, SLC1A2, SLC1A3, SLC38A10, SLC39A10, SLC39A12, SLC3A2, SLC4A4, SLC5A5, SLITRK1, SLITRK3, SLITRK4, SLPI, SMOC1, SMPD3, SMPDL3A, SMPDL3B, SNCB, SNCG, SNED1, SOD1, SOD3, SORCS2, SORCS3, SORL1, SORT1, SPARC, SPARCL1, SPINT1, SPINT2, SPOCK1, SPOCK2, SPOCK3, SPON1, SPON2, SPP1, SPRING1, SPRN, SRGN, SRPX, SST, ST3GAL6, ST6GAL2, ST6GALNAC5, ST8SIA3, ST8SIA5, STAB1, STC1, STC2, STMN3, STX12, SULF1, SULF2, SUMF2, SUSD2, SUSD5, SV2C, SVEP1, SYPL1, SYT1, SYT2, TAC1, TAC3, TAFA1, TAGLN, TAGLN2, TAGLN3, TALDO1, TCN2, TCTN3, TENM1, TENM3, TENM4, TEX51, TF, TFPI, TFRC, TGFB1, TGFB2, TGFBI, TGFBR2, TGFBR3, TGOLN2, THBS1, THBS2, THBS4, THSD4, THSD7A, THY1, TIE1, TIMP1, TIMP2, TIMP4, TINAGL1, TKT, TM9SF3, TMED4, TMED9, TMEFF2, TMEM108, TMEM132A, TMEM132B, TMEM132C, TMEM132D, TMEM132E, TMEM59L, TMEM9B, TMPRSS5, TMSB10, TMSB4X, TMX3, TNC, TNFRSF14, TNFRSF1B, TNFRSF21, TNFSF13, TNR, TNXB, TOR1B, TP53I3, TPBG, TPBGL, TPI1, TPM2, TPP1, TRHDE, TRPV4, TSR2, TTR, TWF2, TXN2, TXNRD1, TYRO3, UBE2L3, UBL3, UCHL1, UFD1, UGGT1, UNC5D, UTP4, UXS1, VAPA, VAPB, VASN, VAT1, VCAM1, VCAN, VCL, VEGFA, VEGFC, VGF, VIL1, VIM, VLDLR, VNN1, VPS53, VSTM2A, VSTM2B, VTN, VWA1, VWF, WARS1, WBP2, WDR1, WFDC1, WFDC2, WFIKKN2, WIF1, WSCD1, WSCD2, XXYLT1, XYLT1, XYLT2, YIPF3, YME1L1, YWHAE, YWHAQ, YWHAZ, ZMYND11, ZP2
Column: 43856_2025_1183_MOESM3_ESM.xlsx-s1_Significant_DA_CSF_Peptides-Unnamed_11

Genes (388): A2M, ABI1, ABI3BP, ACLY, ACP5, ACSL4, ACTN1, ACTN4, ACTR2, ADA2, ADAMTSL2, ADGRE5, ADK, AEBP1, AGT, AHSG, AK2, AKR1B1, ALAD, AMBP, ANGPTL2, ANK1, ANTXR1, ANTXR2, ANXA4, AOC3, AP1G1, AP2A1, AP2A2, APLP2, APOH, APOL1, APP, APRT, ARF5, ARHGAP45, ARHGDIB, ATIC, ATP6V1A, B2M, B3GNT7, BCHE, BIN2, BTK, BZW1, BZW2, C1RL, C4BPA, C4BPB, C7, CA2, CACNA2D2, CACYBP, CALD1, CALU, CAND1, CAP1, CAPZA1, CAPZB, CCT2, CCT3, CCT6A, CCT7, CCT8, CD163, CD248, CDH1, CDH15, CDH19, CDH2, CELA3B, CEMIP, CETP, CFB, CHGA, CHI3L1, CHIT1, CHMP4B, CHST15, CILP, CILP2, CLTC, CLU, CNDP2, CNTN4, COL1A1, COL1A2, COLEC10, COMP, COPS4, CORO1A, CP, CR2, CRISP3, CRTAC1, CSK, CSPG4, CST3, CTHRC1, CTSD, CTSF, CTSS, CTTN, CUL3, CYFIP1, DAG1, DBNL, DDB1, DKK3, DMBT1, DPP3, DPYSL2, DSC1, DUSP23, EEF1B2, EEF1D, EFEMP1, EFNB2, EGF, EHD3, EIF1AX, EIF2S3, EIF3I, EIF4A2, EIF4G1, EIF5A, ENPEP, ERBB4, EXT1, EXT2, F10, F13A1, F2, F5, F8, FABP1, FABP3, FAM234A, FAM3C, FARSB, FAS, FASN, FAT1, FAT4, FBLN2, FBN1, FCN3, FERMT3, FGA, FGB, FGG, FHOD1, FLNA, FLNC, FN1, FN3K, FTL, FYB1, G6PD, GALNT1, GBP1, GC, GGCT, GKN1, GMFG, GNAI2, GP1BA, GP5, GPX1, GRK2, GSN, GSTP1, GUCY1A1, H6PD, HDHD2, HEG1, HEXA, HEXB, HGF, HK1, HNRNPK, HPX, HRG, HSP90AA1, HSPA8, HSPG2, IGDCC4, IGF1, IGF2, IGFALS, IGFBP1, IGFBP2, IGFBP3, IGFBP5, IGFBP6, IGFBP7, INF2, INHBB, IQGAP2, ISLR, ITGA1, ITGA11, ITGA5, ITGA7, ITGB1, ITGB3, ITGBL1, ITIH1, ITIH4, ITLN1, JAG2, KALRN, KCTD12, KDR, KIT, KLKB1, KPNB1, LAMA2, LAMB1, LAMB2, LAMP2, LCP2, LEP, LEPR, LGALS4, LRP1, LRRFIP2, LTBP1, LTBP2, LTBP4, LTF, LUM, MARCO, MB, MCAM, MDH1, MEGF8, MEPE, MFAP4, MGAT4B, MGAT5, MGP, MMP3, MMRN1, MRC1, MRI1, MYH9, MYL1, MYL6, MYOC, MYOM3, NAP1L4, NCAM1, NCK2, NEO1, NFASC, NID2, NME1, NMT1, NOTCH3, NPNT, OLA1, OTUB1, PAM, PARK7, PCDH1, PCOLCE, PCSK9, PFN1, PGAM1, PGLS, PGLYRP2, PKD1, PLCB2, PLEK, PLG, PLTP, PLXDC2, PLXNB1, PLXNB2, PLXND1, PM20D1, PODN, PPBP, PPIB, PRELP, PRG4, PRKCA, PRKCB, PROS1, PRXL2B, PSMD4, PTPN6, PTPRB, PTPRG, PTPRK, PTPRZ1, PYGB, PYGL, PYM1, PZP, QSOX1, RAB10, RAB11B, RAN, RASA3, RASGRP2, RBP2, REG3A, REG4, RELN, RET, RGS10, RNASE1, RNF123, RNH1, SBDS, SDK2, SELENOF, SELENOP, SELL, SEPTIN6, SERPINA6, SERPINA7, SERPIND1, SERPINF1, SERPINF2, SERPING1, SFTPD, SNED1, SOST, SPARC, SPON1, SPON2, SPP1, SPTBN1, SRC, SRM, SSC5D, STAB1, STIP1, STK24, STK39, STRAP, SUSD2, SUSD5, SVEP1, TAGLN, TAGLN2, TBCA, TCP1, TFPI, TFRC, THBS1, THBS3, THBS4, TLN1, TNPO1, TPM2, TPP2, TSKU, TTLL12, TTN, TUBA1A, TUBA4A, TUBA8, TUBB1, TXNL1, UBA1, UBA7, UBE2O, UGGT1, UNC13D, UNC45A, VAPA, VCAN, VCL, VCP, VPS26A, VPS35, VPS4B, VSIG4, VTN, VWF, WAS, XPO1, YARS1, YWHAB
Column: 43856_2025_1183_MOESM3_ESM.xlsx-s2_Significant_DA_Plasma_Pepti-Unnamed_11

Genes (784): A1BG, A4GALT, ABAT, ABCA2, ABCA8, ACAN, ACY3, ADA2, ADAM11, ADAM15, ADAM22, ADAM23, ADAM9, ADAMTS2, ADAMTS3, ADAMTS4, ADAMTS8, ADAMTSL2, ADCYAP1R1, ADGRB2, ADGRG1, ADGRG6, ADGRL1, ADGRL2, ADH1B, ADH1C, AFM, AIF1, AIF1L, ALCAM, AMBP, AMIGO2, ANGPTL3, ANTXR1, AOC3, AP1B1, APBB1IP, APLP1, APOA4, APOC1, APOC2, APOC3, ARHGDIB, ARMH4, ART4, ATP1A1, ATP1A2, ATP1A3, ATP1B1, ATP2B2, ATP6AP1, ATRN, AXL, AZGP1, B3GALNT1, B3GNT2, B3GNT8, B3GNT9, B4GALT2, B4GALT6, BASP1, BCAS1, BCAT1, BDNF, BID, BLMH, BMP2, BMP7, BMPR2, BPGM, BPIFB1, BSG, BSN, C11orf96, C1QB, C1QC, C1QTNF3, C1QTNF4, C1QTNF5, C1R, C1S, C1orf21, C1orf56, C3, C4A, C4BPA, C4BPB, C5, C6, C6orf120, C7, C8A, C8B, C8G, C9, CA14, CA3, CACNA2D2, CADM1, CADM2, CADM3, CALB1, CALU, CALY, CBLN4, CBR1, CCDC126, CCDC3, CCDC80, CCER2, CCK, CCL15, CCN5, CD14, CD163, CD276, CD320, CD59, CD81, CD93, CD99L2, CDC50A, CDH10, CDH11, CDH12, CDH15, CDH19, CDH2, CDH22, CDH4, CDH5, CDH6, CDH7, CDH8, CDH9, CELSR2, CELSR3, CEMIP, CFD, CFH, CFHR4, CFI, CFL2, CGREF1, CHAD, CHGB, CHI3L1, CHL1, CHODL, CHRDL1, CHST14, CHST3, CHST6, CHST8, CILP2, CLEC11A, CLEC5A, CLIC1, CLIC4, CLIC5, CLSTN1, CLSTN3, CLU, CNTN2, CNTN3, CNTN4, CNTN6, CNTNAP3, CNTNAP5, COL12A1, COL14A1, COL19A1, COL1A1, COL1A2, COL21A1, COL26A1, COL3A1, COL4A2, COL6A3, COLEC12, COMP, COX16, CPA1, CPB1, CPB2, CPN1, CPN2, CPVL, CPXM1, CPXM2, CPZ, CRB2, CREG1, CREG2, CRELD1, CRELD2, CRHBP, CRHR1, CRIM1, CRIP2, CRLF1, CRTAC1, CRYAB, CRYGD, CRYZ, CSF1, CSF1R, CSPG4, CSPG5, CSRP1, CTHRC1, CTSD, CUTA, CX3CL1, CXADR, CXCL12, CYSTM1, DBH, DCC, DCD, DCDC2, DCHS1, DCLK1, DDAH1, DDR2, DLD, DLG4, DLK1, DLK2, DMKN, DNAJB11, DNAJB9, DNAJC5, DNASE1L1, DNER, DNM1, DPEP2, DPP4, DPP6, DRAXIN, DSC1, DSCAM, DYNC2H1, ECM1, ECRG4, EDIL3, EDN3, EFCAB14, EFCC1, EFEMP1, EFEMP2, ENG, ENPP2, ENPP6, EPHA4, EPHA5, EPHA7, EPHA8, EPHB2, EPHB3, ERBB3, ERO1A, F11, F12, F2, F5, F9, FABP4, FAM20A, FAM234A, FAM241B, FAM3A, FAM3B, FAM3C, FAP, FAS, FAT4, FBLN2, FBLN5, FCER2, FCGR1A, FCGR3A, FGA, FGB, FGG, FHL1, FITM1, FKBP2, FLNA, FLNC, FLOT2, FN1, FNDC1, FOLR1, FRAS1, FRRS1L, FRZB, FSCN1, FSTL1, FSTL3, FSTL5, FTH1, FURIN, FZD7, FZD8, GABBR1, GALNT1, GALNT2, GALNT5, GAP43, GAPDH, GASK1B, GBA1, GBE1, GDA, GDF10, GDF15, GFRA3, GGCT, GGH, GLB1, GLDN, GLG1, GMFB, GNPTAB, GNPTG, GNS, GOLM1, GOLM2, GOT1, GPLD1, GPM6A, GPNMB, GPR158, GPR37, GPR37L1, GRIA1, GRM5, GRN, GRP, GSN, GSTM2, GUSB, HABP2, HAMP, HAPLN4, HEG1, HEPACAM, HGFAC, HIBADH, HLA-DPA1, HLA-DPB1, HLA-DRA, HLA-DRB5, HMCN1, HPRT1, HRG, HS6ST2, HS6ST3, HSBP1L1, HSD11B1L, HSD17B10, HSPA13, HSPA5, HSPB1, HSPG2, HTRA1, HYOU1, ICAM1, IFI30, IFT46, IFT52, IGF2, IGFALS, IGFBP5, IGFBP6, IGFBP7, IGSF1, IGSF9B, IL10RB, IL17B, IL1R2, ILDR2, INAFM2, INHBA, IQCF3, ISLR, IST1, ITGB2, ITGBL1, ITIH2, ITIH3, ITM2A, JAM2, JAML, KCNJ13, KCTD12, KERA, KIAA0319, KIAA0319L, KIAA1549L, KIT, KITLG, KLK11, KNG1, L1CAM, LAMA5, LAMB1, LDHB, LDLRAD3, LEAP2, LEP, LFNG, LGALS1, LGALS3BP, LGI1, LGI3, LGMN, LILRA2, LILRB1, LINGO3, LMOD1, LRFN4, LRP11, LRP2, LRP8, LRRFIP2, LRRN1, LRRTM1, LTBP1, LTBP2, LTBP3, LUM, LUZP2, LY6D, LY6E, LYZ, MAMDC2, MAN1A1, MAN1A2, MAN1B1, MAN2A1, MAN2B1, MANBA, MANEAL, MANSC1, MAPT, MARCKS, MASP2, MATN2, MB, MBTPS1, MCFD2, MCOLN1, MEGF6, MEGF9, MELTF, MEPE, MESD, MET, MFAP4, MFNG, MFRP, MGAT3, MIA3, MMP14, MMP15, MMP19, MOXD1, MSLN, MSN, MST1, MT3, MTAP, MXRA8, MYADM, MYDGF, MYOC, NAGA, NBL1, NBR1, NCAN, NCR3LG1, NCSTN, NDNF, NECTIN3, NELL1, NENF, NETO1, NETO2, NEU1, NHERF1, NID1, NMB, NOTCH2, NPDC1, NPEPPS, NPNT, NPPC, NPTN, NPTX1, NPTX2, NPTXR, NPY, NRCAM, NRGN, NRP1, NSF, NSG1, NTM, NTNG1, NTRK3, NUCB1, NUCB2, NUTF2, NXPH1, NXPH2, OLFM1, ORM1, ORM2, OS9, OSCAR, OSTM1, PALM, PAM, PAPLN, PAPPA2, PBXIP1, PCDH1, PCDH10, PCDH15, PCDH17, PCDH19, PCDH7, PCDHAC2, PCDHGA12, PCDHGA3, PCDHGA4, PCDHGA9, PCDHGB1, PCDHGB4, PCDHGC3, PCDHGC4, PCDHGC5, PCM1, PCP4, PCSK1, PCSK1N, PCSK2, PCYOX1L, PDCD6IP, PDGFB, PDGFD, PDGFRA, PDLIM7, PDYN, PENK, PGAM2, PGLYRP2, PGM3, PGM5, PIK3IP1, PKDCC, PLA1A, PLA2G15, PLA2G7, PLA2R1, PLCB1, PLEKHB2, PLG, PLIN3, PLOD2, PLS3, PLTP, PLXDC1, PLXNB1, PMCH, PNOC, PODXL2, POFUT2, POMC, POSTN, PPIB, PPP3CB, PPP5C, PPT2, PRADC1, PRAP1, PRCP, PRDX1, PRDX6, PREP, PRL, PRNP, PRRT2, PRRT3, PRSS2, PRSS3, PRSS35, PRSS8, PSAP, PTGFRN, PTGR1, PTPRG, PTPRN, PTPRN2, PTPRR, PTPRZ1, PVALB, PXDN, PZP, RARRES2, RCN1, RCN3, RCSD1, RDX, REG1A, RELN, RGMA, RGMB, RGS10, RNASE2, RNASE4, RNASE6, RNASET2, RNF150, ROBO2, RPH3A, RTBDN, SCG2, SCG3, SCG5, SCN2B, SCN3B, SCRG1, SCUBE2, SCUBE3, SDC2, SDC3, SDCBP, SDF4, SDK2, SECTM1, SELENOP, SELPLG, SEMA3G, SEMA4D, SEMA5A, SEMA6D, SERPINA10, SERPINA3, SERPINA4, SERPINA5, SERPINC1, SERPINE1, SERPINF1, SERPING1, SERPINI1, SEZ6, SEZ6L, SEZ6L2, SF3A1, SFRP4, SGSH, SHH, SHISA6, SIAE, SIL1, SLC1A2, SLC1A3, SLC38A10, SLC39A10, SLC39A12, SLC4A4, SLC9D1, SLITRK1, SLPI, SMOC1, SMPD3, SMPDL3A, SMPDL3B, SNAP25, SNCB, SNCG, SNED1, SNX12, SOD1, SORBS2, SOST, SPARC, SPARCL1, SPINT2, SPOCK2, SPOCK3, SPON1, SPRING1, SPRN, SST, ST6GAL2, ST8SIA4, STAB1, STAU1, STMN3, SULF2, SUMF2, SUMO3, SUSD2, SV2C, SVEP1, SYNPO2, TAC1, TAC3, TAFA1, TAGLN, TCN2, TENM3, TENM4, TEX51, TFPI, TFRC, TGFB2, TGFBR2, THBS1, THSD7A, TIE1, TIMP1, TIMP4, TMED7, TMED9, TMEFF1, TMEM108, TMEM132A, TMEM132B, TMEM132D, TMEM59L, TMEM9B, TMPRSS5, TMSB10, TMSB4X, TNFRSF14, TNFRSF1B, TNFRSF6B, TNR, TNXB, TP53I3, TPBGL, TPI1, TPP1, TRH, TRPV4, TWSG1, TXN, TXN2, TXNRD1, UBQLN1, UCHL1, UFD1, UNC5A, UNC5B, UNC5D, UTP4, UXS1, VAPB, VASN, VAT1, VCL, VEGFA, VEGFC, VGF, VPS53, VSTM2A, VSTM2B, VWC2L, VWCE, VWF, WDR1, WDR45B, WFDC1, WFDC2, WSCD1, WSCD2, YIPF3, ZMYND11, ZP2
Column: 43856_2025_1183_MOESM3_ESM.xlsx-s3_CSF_Protein_DA_Results-Unnamed_1

Genes (802): ABI1, ACLY, ACOT7, ACP2, ACP5, ACSL4, ACSS2, ACTN4, ACTR1A, ACTR2, ADA2, ADAMTSL2, ADAMTSL4, ADD1, ADD3, ADGRE5, ADGRL4, ADSL, AEBP1, AGR3, AGT, AHSG, AK1, AKR1B10, AKT2, ALAD, ALCAM, ALDH16A1, ALDOB, ALDOC, ALOX12, AMPD2, ANGPTL2, ANGPTL3, ANK1, ANTXR1, ANTXR2, ANXA1, ANXA3, ANXA6, AOC3, AP1B1, AP1G1, AP1S1, AP1S2, AP2A1, AP2A2, AP2B1, AP2M1, AP2S1, AP3B1, AP3M1, APEH, APLP2, APOA5, APOD, APOL1, APP, APPL2, APRT, ARAP1, ARCN1, ARHGAP17, ARHGAP4, ARHGAP45, ARHGAP6, ARRB2, ASAH2, ASAP1, ASAP2, ASMTL, ATF6B, ATG3, ATOX1, ATP6V1B2, ATP6V1C1, ATP6V1D, B2M, B3GNT7, BCHE, BCL2L13, BHMT, BIN1, BKGD, BLVRA, BMP10, BPI, BZW1, BZW2, C11orf68, C16orf89, C1QTNF3, C1RL, C4BPA, C4BPB, C7, CA3, CACNA2D2, CACYBP, CALU, CAMK1, CAMK2G, CAND1, CANX, CASS4, CCDC25, CCDC80, CCL16, CCN2, CCT2, CCT3, CCT4, CCT5, CCT6A, CCT7, CCT8, CD163, CD248, CD276, CD55, CD59, CDH1, CDH15, CDH19, CDH2, CDH23, CDHR2, CDON, CELA3B, CEMIP, CEP41, CETP, CFD, CHGA, CHGB, CHI3L1, CHIT1, CHMP4B, CHST12, CHST15, CHST3, CIDEB, CILP, CILP2, CKAP5, CLASP1, CLEC11A, CLIP2, CLTC, CMIP, CMPK1, CNP, CNPY3, CNTN3, CNTN4, COL16A1, COL18A1, COL4A1, COL6A2, COLEC10, COLEC11, COMP, COPA, COPB1, COPB2, COPG1, COPS4, COPS5, COPS6, CP, CPNE2, CPNE3, CR2, CRISP3, CRKL, CRTAC1, CS, CSE1L, CSNK2B, CSPG4, CST3, CST6, CTHRC1, CTPS1, CTSD, CTSF, CTSL, CTSS, CUL3, CUL5, CZIB, DAG1, DAPP1, DAZAP1, DBN1, DCBLD1, DCBLD2, DCN, DCTN1, DCTN4, DDB1, DDX1, DDX6, DENND3, DENR, DERA, DHX29, DIAPH1, DKK3, DMBT1, DMTN, DNER, DNM1, DNM2, DOK2, DOK3, DSC1, DTD1, DTYMK, DUSP23, DYNC1LI1, DYNLL1, EBI3, ECM2, ECPAS, EEF1D, EFEMP1, EFNB2, EGF, EIF1AX, EIF2S1, EIF2S2, EIF3B, EIF3E, EIF3F, EIF3G, EIF3I, EIF3L, EIF4A1, EIF4A2, EIF4B, EIF4G1, EIF4G2, ELOB, ENDOD1, ENPEP, EPB41, EPHX2, EPRS1, EPS15, ERBB2, ERBB4, ERP29, ESD, ESYT1, EXT1, EXT2, F13A1, F2, F5, F8, FABP1, FABP3, FAM20A, FAP, FARSB, FAS, FASN, FAT1, FAT4, FBLN1, FBLN2, FBLN7, FBN1, FCGRT, FCN1, FES, FETUB, FGA, FGB, FGG, FHOD1, FKBP2, FLII, FLNA, FLNC, FN3K, FTH1, FTL, FYB1, GALK2, GALNS, GALNT1, GALNT6, GAPDH, GART, GASK1B, GATD1, GBP1, GC, GCLM, GFRA2, GGT1, GGT7, GHR, GKN1, GLDN, GLO1, GLRX3, GM2A, GMPPB, GMPR, GMPR2, GNB5, GNPTG, GP1BB, GP5, GP9, GPS1, GPX1, GPX4, GRK2, GSK3A, GSPT1, GTPBP2, GUCY1A1, GUCY1B1, H1-2, H1-5, HARS1, HCLS1, HDHD2, HEG1, HEPACAM2, HEXA, HEXB, HGF, HGS, HIKESHI, HINT1, HLA-B, HNRNPA2B1, HPRT1, HRG, HS6ST3, HSD17B4, HSP90AA1, HSP90AB1, HSPA1L, HSPA2, HSPA5, HSPA8, HSPG2, HUWE1, IGDCC4, IGF1, IGF2, IGF2R, IGFALS, IGFBP1, IGFBP2, IGFBP3, IGFBP5, IGFBP6, IGFBP7, IGSF10, IL18BP, IL1RN, IL6ST, IMPA1, INF2, INHBB, INPP4B, IPO5, IPO9, IQGAP2, IRAG1, IRAK4, ISLR, ISOC1, ITGA1, ITGA11, ITGA4, ITGA5, ITGA7, ITGAM, ITGAV, ITGB1, ITGBL1, ITIH3, ITIH4, ITLN1, JAG1, KALRN, KCTD12, KDR, KIAA0513, KIF13B, KIF2A, KIF5B, KIT, KLB, KPNA3, KPNA6, KPNB1, L1CAM, LAG3, LAMA2, LAMB1, LAMB2, LAMC1, LAMP2, LAMTOR4, LARS1, LCP2, LDLR, LDLRAP1, LEP, LEPR, LGALS4, LIPC, LMAN2, LRBA, LRP1, LRP11, LRRC4B, LRRFIP2, LTBP1, LTBP2, LTBP4, LTF, LUM, LY6G6F, LYN, LYPLA1, LYPLA2, MAGED2, MAPK3, MARCKS, MARCO, MB, MCAM, MDP1, ME1, MEAK7, MEGF8, MEPE, MERTK, MFAP4, MGAM, MGAT4B, MGAT5, MGP, MMP3, MMP8, MMRN1, MOGS, MPP1, MRC1, MRC2, MRI1, MTDH, MTM1, MTMR12, MXRA5, MYH2, MYH7, MYH9, MYL1, MYL6, MYL9, MYOC, MYOM2, MYOM3, NAA25, NAA50, NAPA, NAPG, NARS1, NCAM1, NCK1, NCK2, NCKAP1, NCKAP1L, NEGR1, NENF, NEO1, NEXN, NFASC, NHLRC2, NMT1, NOTCH3, NPLOC4, NPNT, NPTX1, NPTX2, NRBP1, NRGN, NRP2, NT5C2, NT5C3A, NUCB2, NUDT2, OGN, OLA1, OLFML1, OSBP, OSMR, OSTF1, OVCA2, PA2G4, PACSIN2, PAK2, PAMR1, PARK7, PBDC1, PCDH1, PCOLCE, PCSK9, PDAP1, PDCD10, PDCD6IP, PDE3A, PDIA3, PF4, PFDN2, PFKL, PFKP, PGD, PGK1, PGLS, PGM2L1, PIK3CB, PKD1, PKDCC, PKN1, PLA2G4A, PLCB2, PLCG2, PLEC, PLEKHF2, PLEKHO2, PLG, PLXDC1, PLXDC2, PLXNA1, PLXNA2, PLXNB1, PLXNB2, PLXND1, PMM2, PMVK, PNP, PODN, PPBP, PPIB, PPID, PPIF, PPIL1, PPP1CA, PPP1R14A, PPP2R1A, PPP3CA, PPP5C, PPP6C, PRDX1, PRDX4, PRDX5, PRELP, PREP, PRKAA1, PRKAR2A, PRKCA, PRKCB, PRKCD, PRKG1, PRL, PRMT5, PROC, PROCR, PROS1, PRSS23, PRSS8, PRUNE1, PRXL2B, PSMB5, PSMC1, PSMD1, PSMD11, PSMD12, PSMD13, PSMD2, PSMD3, PSMD4, PSMD5, PSMD6, PSTPIP2, PTBP1, PTGDS, PTK2, PTPA, PTPN1, PTPN11, PTPN12, PTPRB, PTPRF, PTPRG, PTPRS, PTPRZ1, PXDN, PYGB, PYGL, PYM1, QARS1, QSOX1, RAB10, RAB11B, RAB27B, RAB2A, RAB35, RAB4A, RAN, RAP1A, RAP1GAP2, RAP1GDS1, RASA3, RASGRP2, RBP2, RBP4, REG1A, REG3A, REG4, RELA, RELN, RENBP, RET, REXO2, RGS18, RIC8A, RNASE1, RNASE4, RNF123, RNH1, RO60, ROBO1, ROCK1, ROCK2, RPE, RPS12, RPS6KA3, RPSA, RRBP1, RTCA, RTCB, RUFY1, RUVBL1, RUVBL2, S100A4, S100A6, SCARA5, SCARF2, SCFD1, SDC4, SDK2, SEC22B, SEC24C, SECTM1, SELENOF, SELENOP, SELL, SEMA3F, SEPTIN11, SEPTIN6, SEPTIN9, SERPINA6, SERPINA7, SERPIND1, SERPINE2, SERPINF2, SERPINH1, SERPINI1, SFRP4, SFTPD, SH3GLB1, SH3GLB2, SHOC2, SHPK, SKAP2, SKP1, SLAIN2, SLK, SMYD3, SNAP23, SNCA, SNED1, SNTB1, SNX1, SNX12, SNX6, SOST, SPARC, SPON1, SPON2, SPP1, SPTAN1, SPTB, SPTBN1, SRC, SRGN, SRM, SSC5D, ST13, STAB1, STAMBP, STAT1, STAT3, STAT5A, STAT5B, STIP1, STK26, STK38, STK39, STON2, STRAP, STRN4, STX11, STX7, SUGT1, SUSD1, SUSD2, SUSD5, SVEP1, SYNCRIP, SYTL4, TAGLN, TBCA, TCP1, TFPI, TFRC, TGFB1, THBS1, THBS3, THBS4, THSD7A, TIMP1, TIPRL, TMOD3, TNFSF12, TNIK, TNPO1, TOMM34, TPP2, TREML1, TRIP10, TSG101, TSKU, TSN, TTC27, TTLL12, TTN, TUBA1A, TUBA4A, TUBA8, TUBB, TUBB1, TUBB4B, UBA1, UBASH3B, UBE2F, UBE2I, UBE2L3, UBE2M, UBE2N, UBE2O, UBE2V1, UBXN6, UGGT1, UNC45A, UPF1, USP14, USP15, USP47, VAPA, VARS1, VAV3, VCAN, VCP, VEGFD, VPS25, VPS26A, VPS26B, VPS29, VTN, VWCE, WAS, WDFY1, XPO1, XPO7, YES1, YOD1, ZC3HAV1L, ZG16
Column: 43856_2025_1183_MOESM3_ESM.xlsx-s4_Plasma_Protein_DA_Results-Unnamed_1

Genes (27): A2M, ALB, APLP1, APOE, APP, C4A, CADM1, CHGB, CHL1, CLU, COL4A2, CP, CRTAC1, DAG1, DKK3, ENPP2, F5, NPTXR, NRCAM, NRXN1, NUCB1, ORM2, PAM, PRNP, SCG3, SERPINA1, SPARCL1
Column: 43856_2025_1183_MOESM3_ESM.xlsx-s6_CSF_Alternative_SplicCleav-s6_Table_of_significantly_differentially_expressed_peptides_in_older_n_40_vs_young_n_52_adults

Genes (41): A2M, ACTA2, AHSG, ALB, APLP1, APOE, C3, C4A, C7, CFB, CFH, CHGA, CHGB, CHL1, CLU, COL4A2, CP, CSPG4, CST3, DAG1, ENPP2, F2, FGG, GSN, MEGF8, NRCAM, NRXN1, PLTP, PRNP, PRRT2, PTGDS, SCG2, SELENOP, SERPINA1, SERPINA3, SERPINC1, SERPINF1, SERPING1, SPARCL1, SPP1, TF
Column: 43856_2025_1183_MOESM3_ESM.xlsx-s7_Phosphorylation_DA_Results-s7_Table_of_significantly_differentially_expressed_phosphorylation_sites_in_older_n_40_vs_young_n_52_adults

Paper: PMC12627660
